Paper: PMC7158304
Source: Rummagene, which extracts columns of genes from supplementary tables. Genes are given as human symbols even where the study used another organism, and not in the table's order.

Column: main.nxml--Marker
Caption: Studies have revealed that TLRs are widely expressed in the male reproductive tract (**Table 19.4**)  Toll-like Receptor Expression in the Epithelium of the Male Reproductive TractaTLR1TLR2TLR3TLR4TLR5TLR6TLR7TLR8bTLR9TLR10cTLR11dTLR12dTLR13d
Genes (25): CD14, CD163, CD28, CD4, CD40, CD40LG, CD46, CD52, CD55, CD59, CD68, CD80, CD86, CD8A, CTLA4, FAS, ICAM1, IL6R, IL6ST, ITGB2, MRC1, NCAM1, PTPRC, TNFRSF8, VCAM1

Column: main.nxml--Gene_Name
Genes (18): AKT1, CASP1, CASP3, CASP8, IDO1, IRAK1, MAPK1, MAPK14, MAPK3, MAPK8, NOS1, NOS2, NOS3, PIK3CG, PTGES, PTGS1, PTGS2, SRC

Column: main.nxml--Receptor
Genes (10): TLR1, TLR10, TLR2, TLR3, TLR4, TLR5, TLR6, TLR7, TLR8, TLR9
